Paper: PMC6889357
Source: Rummagene, which extracts columns of genes from supplementary tables. Genes are given as human symbols even where the study used another organism, and not in the table's order.

Column: 41416_2019_Article_553.nxml--Gene_symbol
Caption: potential, we used a penalised logistic regression. A panel of ten prognostic genes (Table **1**)  List of the ten most discriminating genes between long- and short-term survivorsC6orf62BTN3A3CXCL11DEPTORFSTL3UBE2KANO1FXYD5C8orf33FDPS
Genes (10): UBE2K, FSTL3, ANO1, FXYD5, FDPS, C8orf33, BTN3A3, CXCL11, C6orf62, DEPTOR
